Source: Rummagene, which extracts columns of genes from supplementary tables. Genes are given as human symbols even where the study used another organism, and not in the table's order.

Genes (11): CD86, IL12B, KRAS, MLH3, MTHFR, NFKBIA, NOD2, PARP1, PTGER4, SPP1, VEGFA
Column: CAM4-8-7477.nxml--Gene
Caption: systematic search, at the first stage we found 9221 documents, with 222 polymorphisms in **3**  Genotyping and analysis results of polymorphism with less than four eligible studiesCD86PARP1VEGFMLH3IL‐16IL12BPTGER4BRCA1MTHFRSPP1NOD2KRASNFKBIA

Paper: PMC6885874
